Paper: PMC8368769
Gene lists read by software from the paper's tables and supplementary files (Rummagene). Names were converted to human gene symbols, whatever the organism studied; row order is not kept.

Column: 40729_2021_360_MOESM1_ESM.docx-0-Target_gene
Caption: were removed after 3 weeks. The entire experimental process was described in supplemental figure **S1**  Additional file 1: Table 1 List of primers used for real time quantitative RT-PCR. Supplemental FigureS1.Procedures of implantation, ligation, blood glucose control and treatment.1, Maxillary first and second molars were extracted; 2. Six weeks post-extraction, the implant was placed; Rosiglitazoneadministration was used to control blood glucose level.3. Four weeks after implant placement, the silk ligature was placed around implant; Gingival RANKL Ab and miR146a injection was performed. 4. Four weeks after ligation, mice were euthanized and samples were collected. Supplemental FigureS3.Species of ligation silk bacteria were analyzed using 16S rRNA gene sequence. The bacterial composition from ligation silks of different groups of mice was analyzed using 16S rRNA gene sequence. (A) Chao1 index of bacterialcommunity from ligation silks of DM+lig, DM+lig+BG control and DM+lig+BG swing groups (Mean ± SD, n = 3); (B) The heatmap of species abundance in DM+lig, DM+lig+BG control and DM+lig+BG swing groups
Genes (10): TNFRSF11B SIRT1 IRAK1 TLR2 NAMPT TRAF6 TLR4 IL17A IL10 TNFSF11
